Paper: PMC12722502
Gene lists read by software from the paper's tables and supplementary files (Rummagene). Names were converted to human gene symbols, whatever the organism studied; row order is not kept.

Column: 10753_2025_2342_MOESM2_ESM.docx-0-Gene
Genes (7): MMP1, IL6, AKT1, HAPLN1, MMP3, GAPDH, MMP9

Column: 10753_2025_2342_MOESM4_ESM.xlsx-Table_S3-Table_S3_DEGs_compared_rHAPLN1_with_the_control_group
Genes (157): ZNF879, FERMT3, WDR83OS, DPYD, FSD2, STK11IP, NNAT, KIF17, ARL6, SEMA6B, DBNDD1, SLC16A9, ADAMTS7, ATP23, MCOLN1, TSGA13, ENC1, GAGE12C, CFAP263, ABO, MAMDC4, COL24A1, HCN2, GAREM1, ITIH5, USH1C, CCDC33, TMEM169, TRIM17, TMEM132B, CASZ1, MUC6, KIAA0513, UBE2C, GRHL3, NSG1, KLF6, TMT1B, RIOX1, PLPP5, TMEM14A, CLDN14, PSG2, ESM1, S100A1, CGB8, OSGEPL1, DUSP1, DCAF4L1, ZNF184, GVQW3, ZNF799, IMPA1, OPHN1, KCNS1, RFXAP, FBXW10B, ZNF860, SLC66A2, NDUFAF4, GDPD3, NR1D1, THAP10, ACVR1C, ZP3, CPXM1, MFSD2B, EGFL7, ZNF488, TPGS1, ZNF222, BLACAT1, SGPP2, USP27X, LBX2, KLF11, TLR4, CLK4, TIGD6, IER3IP1, SH3RF3, DHRS12, PROC, H4C14, SLC29A2, AHRR, LRRC17, GPR156, MAP3K9, MCRIP2, COA3, GNRH1, ARB2A, RFTN2, SPRY3, MTHFD2L, FKBP1B, CCN1, TNNT2, DDIT4, FBXO48, EPB41L4A, NXPH3, IL6, TTLL1, TMEM216, PPP1R3B, DUSP11, SMIM26, SLC25A22, OR52D1, KYAT1, TRAPPC2B, MMP20, CGRRF1, SPATA31C1, SPRED3, LRATD2, SPX, POLR2C, FAM24B, IRS2, CRIPTO, RNF135, SELENOW, PSD, WDR17, CYP4F12, MYC, KCTD14, ZNF667, ANO9, PAOX, EDN1, CKMT1B, ATOX1, WDR90, KBTBD8, TRPV3, HRH2, ZNF579, FZD1, SLC7A8, NXPH4, POMGNT2, EHF, CCDC62, CARD19, CLK1, KCNIP2, TRIM69, TUBD1, RUBCNL, SF3B5, KLHL11, GTF2IRD2, DDAH2
